Source: Rummagene, which extracts columns of genes from supplementary tables. Genes are given as human symbols even where the study used another organism, and not in the table's order.

Genes (5): ASXL1 STUB1 TET2 DNMT3A PPM1D
Column: ACN3-11-2785.nxml-Table_2-VAF_2

Paper: PMC11514903
